Gene lists read by software from the paper's tables and supplementary files (Rummagene). Names were converted to human gene symbols, whatever the organism studied; row order is not kept.

Genes (321): ABCB1, ADGRB3, AKT1, AKT2, ALK, AMER1, APC, AR, ARAF, ARID1A, ARID1B, ARID2, ASCL4, ASXL1, ATIC, ATM, ATR, ATRX, AURKA, AXIN2, AXL, B2M, BAK1, BAP1, BARD1, BCL2, BLM, BMPR1A, BRAF, BRCA1, BRCA2, BRD4, BRIP1, BTK, BUB1B, CBL, CBLB, CCN6, CCND1, CCNE1, CDC73, CDH1, CDK12, CDK8, CDKN1A, CDKN1B, CDKN1C, CDKN2A, CDKN2C, CEBPA, CHD4, CHD8, CHEK1, CREBBP, CSF1R, CTCF, CTNNB1, CUL3, CXCR4, CYLD, CYP19A1, CYP2A6, CYP2D6, CYSLTR2, DAXX, DDR2, DENND1A, DICER1, DLL3, DNMT3A, DOT1L, DPYD, DTL, EGFR, EIF1AX, EMSY, EP300, EPAS1, EPHA2, EPHA3, EPHA5, ERBB2, ERBB3, ERBB4, ERBIN, ERCC1, ERCC2, ERCC3, ERCC4, ERCC5, ESR1, ETV1, ETV4, ETV6, EWSR1, EXT1, EXT2, EZH2, EZR, FANCA, FANCD2, FANCF, FANCG, FANCI, FANCL, FANCM, FAT1, FBXW7, FGF19, FGFR1, FGFR2, FGFR3, FGFR4, FH, FLCN, FLT1, FLT3, FLT4, FOXA1, FOXL2, FOXO1, FOXP1, GATA1, GATA2, GATA3, GATA4, GATA6, GNA11, GNAQ, GNAS, GREB1, GRIN2A, GRM3, GRM8, HDAC2, HDAC9, HGF, HNF1A, HRAS, IDH1, IFNA6, IFNGR1, IGF1R, IKBKE, IL7R, INPP4B, INSRR, IRF2, JAK1, JAK2, JAK3, JARID2, JUN, KDM5A, KDR, KEAP1, KIT, KLLN, KMT2A, KMT2B, KMT2C, KRAS, LHCGR, LMO1, LRP1B, LYN, LZTR1, MAP2K1, MAP2K2, MAP2K4, MAP3K1, MAP4K3, MAX, MCL1, MDM2, MDM4, MECOM, MED12, MEF2B, MEN1, MET, MITF, MLH1, MLH3, MLLT1, MLLT3, MPL, MRE11, MSH2, MSH6, MTOR, MUTYH, MYC, MYCL, MYCN, MYD88, NAT1, NBN, NF1, NF2, NFKBIA, NKX2-1, NOTCH1, NOTCH2, NPM1, NRAS, NRG1, NSD1, NTRK1, NTRK2, NTRK3, PAK3, PALB2, PALLD, PARP1, PARP2, PAX5, PBRM1, PDCD1, PDE11A, PDGFRA, PDGFRB, PDK1, PGR, PIK3C3, PIK3CA, PIK3R1, PIK3R2, PKHD1, PLAG1, PLCB4, PLK1, PMS1, PMS2, POLD1, POLE, POT1, PPP2R1A, PRDM1, PREX2, PRF1, PRKCI, PRKDC, PRKN, PRSS1, PTCH1, PTEN, PTK2, PTPN11, PTPN13, PTPRD, QKI, RAC1, RAD50, RAD51C, RAD51D, RAD54L, RAF1, RARA, RB1, RECQL4, RET, RICTOR, RNF43, ROS1, RPTOR, RRM1, RUNX1, RUNX1T1, SDHA, SDHB, SDHC, SEPTIN9, SETBP1, SETD2, SF3B1, SMAD2, SMAD3, SMAD4, SMARCA4, SMARCB1, SMO, SOS1, SOX2, SPOP, SPRED1, SPRY4, SRC, SRSF2, SRY, STAG2, STAT3, STK11, SUFU, TAP1, TAP2, TEK, TERT, TGFBR2, THADA, TMEM127, TNFAIP3, TNFRSF14, TNFSF11, TOP1, TOP2A, TP53, TSC2, TSHR, TTF1, TUBB3, U2AF1, UGT1A1, VEGFA, WAS, WRN, WT1, XPC, XRCC2, ZNF217, ZNF703
Column: JCMM-28-e18497-s002.xlsx-Sheet1-Unnamed_2

Genes (429): ABCB1, ABCC2, ADGRB3, ADH1A, ADH1C, AFDN, AIP, AKT1, AKT2, AKT3, ALDH2, ALK, AMER1, APC, AR, ARAF, ARID1A, ARID1B, ARID2, ASCL4, ASXL1, ATF1, ATIC, ATM, ATR, ATRX, AURKA, AURKB, AXIN2, AXL, B2M, BAD, BAK1, BAP1, BARD1, BAX, BCL2, BCR, BIRC3, BLM, BMPR1A, BRAF, BRCA1, BRCA2, BRD4, BRIP1, BTG2, BTK, BUB1B, CASP8, CBL, CBLB, CCN6, CCND1, CCNE1, CD274, CD74, CDA, CDC73, CDH1, CDK12, CDK4, CDK6, CDK8, CDKN1A, CDKN1B, CDKN1C, CDKN2A, CDKN2B, CDKN2C, CEBPA, CEP57, CHD4, CHD8, CHEK1, CHEK2, CREBBP, CRKL, CSF1R, CTCF, CTLA4, CTNNB1, CUL3, CUX1, CXCR4, CYLD, CYP19A1, CYP2A13, CYP2A6, CYP2A7, CYP2B6, CYP2C19, CYP2D6, CYP3A4, CYP3A5, CYSLTR2, DAXX, DDR2, DENND1A, DICER1, DLL3, DNMT3A, DOT1L, DPYD, DTL, DUSP2, EGFR, EIF1AX, EMSY, EP300, EPAS1, EPCAM, EPHA2, EPHA3, EPHA5, ERBB2, ERBB3, ERBB4, ERBIN, ERCC1, ERCC2, ERCC3, ERCC4, ERCC5, ESR1, ETV1, ETV4, ETV5, ETV6, EWSR1, EXT1, EXT2, EZH2, EZR, FANCA, FANCC, FANCD2, FANCE, FANCF, FANCG, FANCI, FANCL, FANCM, FAT1, FBXW7, FGF19, FGFR1, FGFR2, FGFR3, FGFR4, FH, FLCN, FLT1, FLT3, FLT4, FOXA1, FOXL2, FOXO1, FOXP1, GATA1, GATA2, GATA3, GATA4, GATA6, GNA11, GNAQ, GNAS, GREB1, GREM1, GRIN2A, GRM3, GRM8, GSTM1, GSTM4, GSTM5, GSTP1, GSTT1, HDAC2, HDAC9, HGF, HNF1A, HOXB13, HRAS, HSPH1, IDH1, IDH2, IFNA6, IFNB1, IFNE, IFNG, IFNGR1, IFNGR2, IGF1R, IGF2, IKBKE, IL7R, INPP4B, INSRR, IRF2, JAK1, JAK2, JAK3, JARID2, JUN, KDM5A, KDM6A, KDR, KEAP1, KIF1B, KIT, KITLG, KLLN, KMT2A, KMT2B, KMT2C, KMT2D, KRAS, LHCGR, LMO1, LRP1B, LYN, LZTR1, MAP2K1, MAP2K2, MAP2K4, MAP3K1, MAP3K4, MAP4K3, MAX, MC1R, MCL1, MDM2, MDM4, MECOM, MED12, MEF2B, MEN1, MET, MGMT, MITF, MLH1, MLH3, MLLT1, MLLT3, MPL, MRE11, MSH2, MSH6, MTHFR, MTOR, MUTYH, MYBL1, MYC, MYCL, MYCN, MYD88, MYH9, NAT1, NBN, NCOR1, NF1, NF2, NFE2L2, NFKBIA, NKX2-1, NKX2-4, NOTCH1, NOTCH2, NOTCH3, NPM1, NQO1, NRAS, NRG1, NSD1, NTHL1, NTRK1, NTRK2, NTRK3, NUTM1, PAK3, PALB2, PALLD, PARP1, PARP2, PAX5, PBRM1, PDCD1, PDCD1LG2, PDE11A, PDGFRA, PDGFRB, PDK1, PGR, PHOX2B, PIK3C3, PIK3CA, PIK3R1, PIK3R2, PKHD1, PLAG1, PLCB4, PLK1, PMS1, PMS2, POLD1, POLE, POLH, POT1, PPARD, PPM1D, PPP2R1A, PPP2R2A, PRDM1, PREX2, PRF1, PRKACA, PRKACG, PRKAR1A, PRKCI, PRKDC, PRKN, PRSS1, PRSS3, PTCH1, PTEN, PTK2, PTPN11, PTPN13, PTPRD, QKI, RAC1, RAC3, RAD50, RAD51, RAD51B, RAD51C, RAD51D, RAD54L, RAF1, RARA, RB1, RECQL4, RELN, RET, RHBDF2, RHOA, RICTOR, RNF43, ROS1, RPTOR, RRM1, RUNX1, RUNX1T1, SBDS, SDC4, SDHA, SDHB, SDHC, SDHD, SEPTIN9, SETBP1, SETD2, SF3B1, SGK1, SKP2, SLC34A2, SLC3A2, SMAD2, SMAD3, SMAD4, SMARCA4, SMARCB1, SMO, SOCS1, SOS1, SOX2, SOX21, SPOP, SPRED1, SPRY4, SRC, SRSF2, SRY, STAG2, STAT3, STK11, STMN1, SUFU, TACC3, TAP1, TAP2, TEK, TEKT4, TERT, TET2, TGFBR2, THADA, TMEM127, TMPRSS2, TNFAIP3, TNFRSF11A, TNFRSF14, TNFSF11, TOP1, TOP2A, TP53, TP63, TPMT, TSC1, TSC2, TSHR, TTF1, TUBB3, TUBB4A, TUBB6, U2AF1, UGT1A1, VEGFA, VHL, WAS, WRN, WT1, XPA, XPC, XRCC1, XRCC2, YAP1, ZNF217, ZNF703
Column: JCMM-28-e18497-s004.xlsx-Sheet1-Unnamed_2

Paper: PMC11184281
